Paper: PMC4356034
Source: Rummagene, which extracts columns of genes from supplementary tables. Genes are given as human symbols even where the study used another organism, and not in the table's order.

Column: pr501191a_si_005.xlsx-Sheet1-Unnamed_1
Caption: pr501191a_si_005.xlsx
Genes (24): AHNAK AKAP12 ANLN BAZ1B CEP170B CHD4 DCLK1 DIDO1 DPYSL2 EDC4 GTF2I HMGN1 MARCKSL1 MATR3 MKI67 NOP56 PHC3 RBM17 RRM2 SEC16A SPECC1L TASOR2 UTP14A ZC3H14

Column: pr501191a_si_004.xls-Sheet1-Unnamed_6
Caption: pr501191a_si_004.xls
Genes (34): AAK1 BUB1B CDC42BPB CDC42BPG CDK11B CDK12 CDK13 CDK16 CDK3 CDK7 CSNK2B DCLK1 EGFR EPHA2 ERBB2 GSK3B MAP2K2 MAP4K4 MAPK1 MARK2 MAST2 MET MINK1 NEK9 PAK1 PAK2 PFKP PIK3C2A PKN2 PRKDC RPS6KA4 SRPK1 TNK1 ZHX2

Column: pr501191a_si_003.xls-Clusters_5_6-Gene_ID
Caption: pr501191a_si_003.xls
Genes (161): ADAM9 ADNP AHCTF1 AHNAK AKAP12 AKAP13 AKAP17A ALDH3A1 ALDH7A1 ANLN ANXA1 AP5Z1 APC ARFGEF2 ARHGAP32 ARHGEF10 ARHGEF16 ATP2B1 ATR AUTS2 BAZ1B BRAF BRAT1 BUD13 CAD CBX3 CCNL2 CEP170B CGN CHAMP1 CHD4 CIC CLASP1 COASY COPB2 CUX1 DBN1 DBR1 DDB2 DOCK5 DPYSL2 DRC3 DSG2 DSP EHBP1 EHBP1L1 EIF4G1 EML3 EPB41L2 EPS8L2 ESYT1 FLNA G3BP1 GPRIN1 GTF2I H1-2 H1-4 HCFC1 HMGN1 HMX3 HNRNPD HSPH1 IRS1 IRS2 ITGB4 KHSRP KLF3 KMT2A LIMA1 LMO7 MAP1B MAP4 MAPK1 MARCKSL1 MATR3 MCMBP MET MINK1 MKI67 MSL1 MTCL1 MYH9 MYO1C NFRKB NHERF1 NHSL3 NOP56 NUCKS1 OSBPL11 PABIR1 PARD3B PARVA PFKFB2 PHACTR4 PHC3 PIK3C2A PKN2 PKP2 PLOD3 PML PMM2 POLR1F PRPF3 PRPF40A PRRC2A PRRC2C PSIP1 RAB11FIP1 RALBP1 RBM23 RBM39 RIF1 RMDN3 RPLP2 RRM2 RTKN SACK1H SCML2 SEC23B SEC31A SET SF3B1 SF3B2 SIPA1L1 SKP1 SLC1A5 SLC3A2 SMARCC1 SMARCC2 SNTB2 SPECC1L SPTBN1 SRRM1 SRRM2 SRSF7 SSB STMN1 TASOR2 TBC1D4 TCOF1 TGOLN2 THOC5 THRAP3 TJP1 TJP2 TNS3 TOP2B TRA2A UBTF UFD1 UFL1 UTP14A VASP WRNIP1 YAP1 ZC3H13 ZC3H14 ZC3H18 ZC3H4 ZNF326 ZYX

Column: pr501191a_si_003.xls-PG_GPRoX_clusters-Gene_ID
Caption: pr501191a_si_003.xls
Genes (1567): AAAS AARS1 AARS2 AASDHPPT AATF ABCD3 ABCE1 ABCF1 ABHD10 ABHD11 ABHD14B ACAA1 ACAA2 ACAD9 ACADVL ACLY ACO1 ACO2 ACOT7 ACP1 ACSF3 ACSL1 ACSL4 ACSL5 ACTA1 ACTBL2 ACTL6A ACTN1 ACTN2 ACTN4 ACTR1A ACTR2 ACTR3 ACYP1 ADAR ADARB1 ADH5 ADK ADNP ADRM1 ADSL ADSS2 AFDN AFG3L2 AGL AHCTF1 AHCY AHNAK AHNAK2 AHSA1 AIFM1 AIFM2 AIMP1 AIMP2 AIP AK1 AK2 AK3 AKAP12 AKR1A1 AKR7A2 ALDH16A1 ALDH18A1 ALDH1B1 ALDH2 ALDH3A1 ALDH3A2 ALDH7A1 ALG2 ALYREF ANK3 ANKFY1 ANKHD1 ANKRD17 ANKS1A ANLN ANP32A ANP32B ANP32E ANXA1 ANXA11 ANXA2 ANXA3 ANXA4 ANXA5 ANXA6 ANXA7 AP1B1 AP1G1 AP1M2 AP2A1 AP2M1 AP3B1 AP3D1 AP3S1 APEH APMAP APOD APOL2 APRT ARCN1 ARF1 ARF4 ARF5 ARF6 ARFGAP2 ARGLU1 ARHGAP1 ARHGDIA ARHGEF12 ARHGEF16 ARHGEF7 ARL1 ARL2 ARL8B ARMC10 ARPC3 ARPC4 ARSA ASNS ASS1 ATAD1 ATAD2 ATAD3A ATG3 ATIC ATL2 ATL3 ATP1A1 ATP1B3 ATP2A2 ATP5F1B ATP5F1C ATP5ME ATP5MG ATP5PB ATP5PD ATP5PO ATP6V1A ATP6V1B2 ATP6V1E1 ATRX ATXN10 ATXN2L BAG2 BAG6 BAX BAZ1A BAZ1B BAZ2A BCAM BCAP31 BCAS2 BCAT2 BCCIP BCL2L1 BCR BDH1 BID BLM BLVRA BLVRB BMS1 BOP1 BRD1 BRD2 BRD4 BRIX1 BSG BTAF1 BTF3 BTF3L4 BUB3 BUD23 BYSL BZW1 BZW2 C1QBP C1orf35 CAB39 CACYBP CAD CALR CALU CAMSAP3 CAND1 CANX CAP1 CAPG CAPN1 CAPNS1 CAPRIN1 CAPZA1 CAPZA2 CAPZB CARM1 CARS1 CARS2 CAT CBR1 CBR3 CBX3 CBX5 CBX8 CC2D1A CCDC124 CCDC47 CCDC51 CCDC86 CCNL1 CCT3 CCT4 CCT5 CCT6A CCT7 CCT8 CD109 CD2AP CD2BP2 CD36 CD44 CD55 CD9 CDC37 CDC40 CDC42 CDC42BPA CDC42BPB CDC5L CDC73 CDK12 CDK5 CDK5RAP3 CDK9 CEBPZ CENPC CENPF CEP170B CFAP20 CFL1 CFL2 CGN CHCHD3 CHD4 CHERP CHMP4B CHMP5 CHORDC1 CHTF18 CHTOP CKAP4 CKAP5 CKMT1B CLASP1 CLIC1 CLIC4 CLIP1 CLIP2 CLPB CLPP CLPX CLTA CLTB CLU CMBL CNDP2 CNN2 CNN3 CNOT1 CNOT3 CNOT9 CNP CNPY2 COASY COL17A1 COLGALT1 COMT COPA COPB1 COPB2 COPE COPG1 COPS4 COPS5 COPS6 COPS8 COPZ1 COQ6 COQ9 CORO1B CORO1C COX5A COX5B COX6B1 COX6C COXFA4 CPNE1 CPNE3 CPO CPS1 CPSF1 CPSF6 CPSF7 CRIP2 CRK CRKL CROCC CRYZ CS CSNK1A1 CSNK2A1 CSNK2A2 CSNK2B CST6 CST7 CSTF1 CSTF2 CSTF3 CTDSPL2 CTNNB1 CTPS1 CTR9 CTSD CTSZ CTTN CUL1 CUL2 CUL3 CYB5A CYB5B CYB5R3 CYC1 CYCS CYP51A1 CYRIB DAD1 DAP3 DARS1 DARS2 DAZAP1 DBN1 DBR1 DBT DCAF1 DCAF13 DCLK1 DCPS DCTN1 DCTN2 DCTPP1 DCXR DDB1 DDOST DDRGK1 DDT DDX1 DDX10 DDX17 DDX18 DDX19A DDX21 DDX23 DDX24 DDX27 DDX39A DDX3X DDX42 DDX46 DDX47 DDX49 DDX5 DDX50 DDX51 DDX52 DDX54 DDX6 DECR1 DEK DENR DGLUCY DHCR24 DHRS2 DHRS7 DHX15 DHX16 DHX30 DHX36 DHX38 DHX8 DIABLO DIDO1 DIMT1 DIS3 DKC1 DLAT DLD DNAAF5 DNAJA2 DNAJA3 DNAJB11 DNAJC13 DNAJC19 DNAJC2 DNAJC7 DNAJC8 DNAJC9 DNM2 DNPEP DNPH1 DNTTIP2 DOCK5 DOCK7 DPM1 DPP3 DPP4 DPYSL2 DRAP1 DRG1 DSC2 DSG2 DSP DSTN DTYMK DUT DYNC1H1 DYNC1I2 EBNA1BP2 ECH1 ECHS1 ECI1 ECPAS EDC4 EDF1 EEA1 EEF1A1 EEF1B2 EEF1D EEF1E1 EEF1G EEF2 EFCAB5 EFHD2 EFTUD2 EGFR EIF1AY EIF2A EIF2AK2 EIF2B1 EIF2S3 EIF3A EIF3B EIF3CL EIF3D EIF3E EIF3G EIF3H EIF3I EIF3J EIF3K EIF3M EIF4A1 EIF4A2 EIF4A3 EIF4E EIF4G1 EIF4G2 EIF4H EIF5 EIF5A EIF5B ELAC2 ELAVL1 ELOC ELP1 EMD EML4 ENO1 ENO2 EP400 EPB41L2 EPCAM EPHA2 EPHX1 EPPK1 EPRS1 ERGIC1 ERH ERO1A ERP29 ERP44 ESD ESF1 ESRP1 ESYT1 ESYT2 ETFA ETFB ETHE1 EWSR1 EXOSC10 EXOSC2 EXOSC4 EXOSC6 EZR F11R FABP5 FAF1 FAF2 FAH FAM120A FAM169A FAM3C FANCI FARSB FAS FASTKD4 FASTKD5 FBL FDPS FDXR FECH FEN1 FH FHIP1B FKBP10 FKBP3 FKBP4 FKBP5 FKBP8 FLII FLNA FLNB FLNC FMN2 FOCAD FSCN1 FTH1 FTSJ3 FUBP3 FUS G3BP1 G3BP2 G6PD GAA GANAB GAPVD1 GAR1 GART GATD3 GBF1 GCC2 GCLC GCN1 GDI1 GDI2 GEMIN5 GFM1 GFUS GGCT GHITM GIGYF2 GINS3 GIT1 GLE1 GLO1 GLOD4 GLRX3 GLS GLUD1 GMDS GMFB GMPS GNA13 GNAI1 GNAI2 GNAS GNAT3 GNB1 GNB2 GNL1 GNL3 GNPDA1 GNPNAT1 GOLGA2 GOLGA3 GOLGA4 GOLGB1 GORASP2 GOT1 GOT2 GPD1L GPD2 GPHN GPS1 GRHPR GRSF1 GRWD1 GSPT1 GSS GSTK1 GSTO1 GSTP1 GTF2F1 GTF2I GTF3C1 GTPBP4 GYG1 H1-0 H1-10 H1-2 H1-4 H2AC21 H2AZ1 H2BC5 H3-4 HACD3 HADH HADHB HARS1 HCFC1 HDAC2 HDAC4 HDGF HDHD5 HEATR1 HEATR3 HGH1 HGS HIBADH HIBCH HINT1 HINT2 HIP1 HK1 HK2 HLA-B HMCN2 HMGB1 HMGB2 HMGB3 HMGCL HMOX2 HMX3 HNRNPA0 HNRNPA1 HNRNPA2B1 HNRNPA3 HNRNPD HNRNPDL HNRNPF HNRNPH1 HNRNPH2 HNRNPH3 HNRNPK HNRNPL HNRNPM HNRNPR HNRNPUL1 HNRNPUL2 HP1BP3 HPDL HPGD HPRT1 HSD17B10 HSD17B11 HSD17B12 HSDL1 HSDL2 HSP90AA1 HSP90AB1 HSPA8 HSPA9 HSPD1 HSPE1 HSPH1 HTATSF1 HTT HUWE1 IAH1 IARS1 IARS2 IDE IDH1 IDH2 IDH3A IDH3B IDI1 IGF2BP3 IGF2R IK IL18 ILF2 IMMT IMPDH1 IMPDH2 INF2 INPP5E INPPL1 IPO5 IPO7 IQGAP1 IST1 ISYNA1 ITGA2 ITGA6 ITGB1 ITGB4 ITPR3 IVD JUP KARS1 KAT7 KDM1A KDM3B KHDRBS1 KHSRP KIF11 KIF15 KIF2A KIF4A KIF5B KIFBP KPNA2 KPNA4 KPNA6 KPNB1 KRR1 KYAT3 L2HGDH LAMP1 LAMTOR1 LANCL1 LAP3 LARP4B LAS1L LASP1 LBR LDHA LDHB LEMD3 LETM1 LGALS3 LGALS3BP LIG1 LIG3 LIMA1 LMAN2 LMO7 LONP1 LPCAT1 LRBA LRPPRC LRRC59 LRRFIP1 LRWD1 LSG1 LSM12 LSM4 LUC7L2 LYAR LYN MACROD1 MACROH2A1 MAD1L1 MAK16 MANF MAP1B MAP1S MAP4 MAPK1 MAPRE1 MARCKSL1 MAT2B MATR3 MBNL2 MC1R MCAT MCCC1 MCCC2 MCM2 MCM4 MCM5 MCM6 MCM7 MCMBP MCU MDH1 MDH2 ME2 MED1 MED12 MET MFAP1 MIF MIP MISP MKI67 MLEC MLF2 MLKL MMAB MMS19 MOB1A MPG MPHOSPH10 MPST MRPL11 MRPL12 MRPL13 MRPL14 MRPL15 MRPL20 MRPL21 MRPL22 MRPL23 MRPL38 MRPL39 MRPL41 MRPL43 MRPL44 MRPL45 MRPL46 MRPL48 MRPL9 MRPS14 MRPS16 MRPS18B MRPS2 MRPS21 MRPS22 MRPS23 MRPS25 MRPS26 MRPS28 MRPS31 MRPS34 MRPS35 MRPS5 MRPS7 MRRF MRTO4 MSH2 MSH6 MT-ATP6 MT-CO2 MTA1 MTA2 MTAP MTCH2 MTDH MTHFD1 MTHFD1L MTHFD2 MTO1 MTPN MTSS2 MTX1 MTX2 MYBBP1A MYDGF MYG1 MYH14 MYL6 MYO1B MYO1C MYO5C MYOF NACA NACC1 NAMPT NANS NAP1L1 NAP1L4 NAPA NAPG NARS2 NASP NCAPD3 NCBP1 NCBP3 NCEH1 NCKAP1 NCLN NDUFA13 NDUFA5 NDUFA6 NDUFA9 NDUFAF2 NDUFB1 NDUFB10 NDUFB3 NDUFB4 NDUFS2 NDUFS3 NDUFV2 NEB NEK7 NELFA NELFB NELFCD NEMF NGDN NHERF1 NHERF2 NIF3L1 NIFK NIPSNAP1 NIPSNAP2 NKRF NLN NME1 NME3 NMT1 NNT NOC2L NOC3L NOC4L NOL10 NOL6 NOL7 NOM1 NOP10 NOP14 NOP56 NOP58 NOP9 NPAS1 NPAS2 NPC2 NPEPPS NPM1 NQO1 NSDHL NSF NSFL1C NSUN2 NSUN5 NUCKS1 NUCLEOLIN NUDC NUDT19 NUDT21 NUDT5 NUP107 NUP133 NUP153 NUP188 NUP205 NUP50 NUP54 NUP88 NUTF2 NVL NXF1 OAS3 OAT OCIAD1 OFD1 OGDH OGT OLA1 ORC1 OSBP OXCT1 OXR1 P4HB PA2G4 PABPC1 PABPC4 PABPN1 PACSIN3 PAFAH1B2 PAFAH1B3 PAICS PAK1 PAPSS1 PARK7 PARP1 PATJ PBK PBRM1 PCBD1 PCBP1 PCK2 PCMT1 PCNA PDAP1 PDCD10 PDCD5 PDCD6IP PDE12 PDHA1 PDHB PDHX PDIA4 PDIA6 PDLIM2 PDLIM5 PDS5B PDXK PEPD PES1 PFKL PFKM PFKP PFN2 PGAM5 PGD PGK1 PGLS PGM1 PGM2 PGRMC1 PGRMC2 PHB1 PHF5A PHIP PHLDA1 PIK3C2G PITPNB PKM PKP2 PKP3 PLEC PLGRKT PLIN3 PLOD1 PLOD3 PLPBP PLS1 PMM2 PMPCB PNO1 PNPT1 PODXL POLA1 POLD1 POLE POLR1A POLR1B POLR1C POLR1E POLR2A POLR2B POLR2E POLR3A POR PPA1 PPA2 PPAN PPIA PPIB PPIG PPIL4 PPP1CA PPP1CB PPP1CC PPP1R12A PPP1R18 PPP2R1A PPP2R1B PPP2R2A PPP2R5D PPP3CA PPP4C PPP4R3A PRAF2 PRDX1 PRDX2 PRDX3 PRDX4 PRDX5 PRDX6 PRKACA PRKCSH PRKDC PRMT5 PRPF19 PRPF3 PRPF31 PRPF38A PRPF40A PRPF6 PRPF8 PRPS2 PRPSAP2 PRRC2A PRRC2C PRXL2A PSIP1 PSMA2 PSMA3 PSMA4 PSMA5 PSMA6 PSMA7 PSMB2 PSMB3 PSMB4 PSMB5 PSMB6 PSMB7 PSMB8 PSMC1 PSMC3 PSMC4 PSMC5 PSMC6 PSMD1 PSMD11 PSMD12 PSMD14 PSMD2 PSMD3 PSMD4 PSMD8 PSMD9 PSME1 PSME2 PSME3 PSPC1 PSPH PTCD1 PTCD3 PTGES2 PTK7 PTMA PTPA PTPN1 PTRH2 PUM3 PURB PWP2 PYCR1 PYCR2 PYGB PYGL QNG1 RAB10 RAB11B RAB13 RAB14 RAB18 RAB1B RAB2A RAB35 RAB3D RAB5A RAB5B RAB5C RAB6A RAC1 RACK1 RAD23B RAD50 RAE1 RALA RANBP1 RANBP3 RAP1A RARS1 RBBP5 RBM10 RBM12 RBM12B RBM15 RBM17 RBM25 RBM28 RBMX RCC1 RCN1 RDH11 REEP5 RELA RETSAT RFC1 RFC2 RFC3 RFC4 RFC5 RHEB RHOA RHOG RHOT2 RIDA RIF1 RNASEH2A RNASEH2C RNF20 RNF34 RNPEP RPA1 RPA2 RPF2 RPL10A RPL11 RPL12 RPL13 RPL13A RPL14 RPL15 RPL17 RPL18 RPL18A RPL19 RPL21 RPL22 RPL22L1 RPL23 RPL23A RPL26 RPL27 RPL27A RPL29 RPL30 RPL31 RPL32 RPL34 RPL35 RPL36 RPL36AL RPL37A RPL38 RPL5 RPL6 RPL7 RPL8 RPLP0 RPLP2 RPN1 RPN2 RPRD1B RPS10 RPS11 RPS12 RPS13 RPS16 RPS17 RPS18 RPS19 RPS2 RPS20 RPS21 RPS23 RPS24 RPS25 RPS27A RPS27L RPS28 RPS3A RPS4X RPS5 RPS7 RPS8 RPS9 RPSA RRBP1 RRM1 RRM2 RRP1 RRP12 RRP1B RRP9 RTCA RTCB RTRAF RUVBL1 RUVBL2 S100A10 S100A11 S100A4 S100A6 SAMM50 SARS2 SART1 SBDS SCARB2 SCCPDH SCFD1 SCP2 SCRIB SEC11A SEC16A SEC22B SEC23A SEC23B SEC24B SEC31A SEC61A1 SEC61B SEC62 SENP3 SEPHS1 SEPTIN7 SERBP1 SERPINB1 SERPINB5 SERPINB6 SERPINH1 SETX SF1 SF3A1 SF3A2 SF3A3 SF3B1 SF3B2 SF3B6 SFXN1 SGTA SH3BGRL SHMT1 SHMT2 SIN3A SKIC8 SKP1 SLC1A5 SLC25A11 SLC25A3 SLC25A5 SLC25A6 SLC2A1 SLC3A2 SLIRP SMAP1 SMARCA4 SMARCA5 SMARCC2 SMC1A SMC2 SMNDC1 SMU1 SND1 SNRNP200 SNRNP70 SNRPA SNRPA1 SNRPB SNRPB2 SNRPD1 SNRPD3 SNRPE SNRPG SNW1 SNX1 SNX12 SNX2 SNX3 SNX6 SOD1 SOD2 SON SORD SPCS3 SPINT1 SPR SPTAN1 SPTLC1 SREK1 SRI SRP14 SRP19 SRP54 SRP68 SRP72 SRP9 SRPK1 SRPRA SRRM1 SRSF10 SRSF11 SRSF2 SRSF4 SRSF6 SRSF7 SRSF9 SRXN1 SSB SSR1 SSR4 SSRP1 ST13 STAM STAT1 STIP1 STMN2 STOML2 STRAP STRBP STT3A STUB1 STXBP1 STXBP2 SUCLA2 SUCLG1 SUCLG2 SUGT1 SUMO2 SUN2 SUPV3L1 SURF4 SURF6 SYNE1 SYNGR2 SYNJ2BP TAF6 TARDBP TARS1 TARS2 TASOR2 TBC1D4 TBCA TBL2 TBL3 TCEA1 TCERG1 TCOF1 TCP1 TECR TES TFAM TFG TFRC THEM6 THOC2 THOC5 THOP1 THRAP3 TIA1 TIAL1 TIGAR TJP2 TKFC TKT TMED10 TMED2 TMEM43 TMOD3 TMT1B TNPO1 TNPO3 TOMM22 TOMM34 TOMM40 TOP1 TOP2A TOP2B TPM4 TPR TRA2A TRA2B TRAP1 TRAPPC3 TRIM25 TRIP12 TRNT1 TRRAP TSFM TSN TST TTBK2 TTC1 TUBA1A TUBA1C TUBA4A TUBB4B TUFM TWF1 TWF2 TXN TXNDC17 TXNL1 U2AF1 U2AF2 UBA1 UBA2 UBE2D3 UBE2K UBE2M UBE2V2 UBE2Z UBL4A UBR5 UBTF UCHL3 UFD1 UFL1 UGDH UGT8 UHRF1 UQCRB UQCRC1 UQCRC2 UQCRFS1 UQCRH UQCRQ URB1 URB2 USO1 USP19 USP21 USP39 USP47 USP7 UTP14A UTP20 UTP25 UTP3 UTP4 UTP6 UTRN VAMP8 VAPA VARS2 VASP VAT1 VBP1 VCL VCP VDAC2 VDAC3 VIRMA VPS26A VPS29 VPS35 VPS4B VWA8 WAPL WARS1 WBP11 WDHD1 WDR1 WDR12 WDR18 WDR3 WDR36 WDR77 WRN WRNIP1 XPO1 XPOT XRCC1 XRCC6 XRN2 YAP1 YARS1 YBX1 YKT6 YLPM1 YTHDF2 YWHAB YWHAE YWHAG YWHAH YWHAQ YWHAZ ZC3H14 ZC3H15 ZC3H18 ZC3H4 ZFP91 ZFR ZMYND10 ZNF280C ZNF326 ZNF638 ZYX

Column: pr501191a_si_003.xls-pSTY_GPRoX_clusters-Gene_ID
Caption: pr501191a_si_003.xls
Genes (901): AAAS AAK1 ABCD3 ABCF1 ABI1 ABI2 ABL2 ACAP2 ADAM9 ADAR ADARB1 ADD1 ADD3 ADGRV1 ADNP AFDN AFF1 AFF4 AHCTF1 AHNAK AHNAK2 AHSA1 AKAP11 AKAP12 AKAP13 AKAP17A AKAP9 ALDH3A1 ALDH7A1 ALS2 ANAPC1 ANAPC2 ANK3 ANKHD1 ANKLE2 ANKRD17 ANLN ANP32B ANXA1 ANXA2 AP3D1 AP5Z1 APC API5 ARCN1 ARFGAP2 ARFGEF1 ARFGEF2 ARGLU1 ARHGAP1 ARHGAP29 ARHGAP32 ARHGAP35 ARHGAP45 ARHGEF1 ARHGEF10 ARHGEF11 ARHGEF12 ARHGEF16 ARHGEF5 ARHGEF7 ARVCF ASPM ATAD2 ATF7IP ATG9A ATN1 ATP2B1 ATP2B2 ATP5F1B ATR ATRX ATXN2 ATXN2L AUTS2 BACC1 BACH1 BAG3 BAG6 BAIAP2 BAIAP2L1 BAP1 BAZ1A BAZ1B BAZ2A BCAR1 BCL9 BCL9L BCLAF1 BCOR BCR BIN1 BLTP3A BOD1L1 BOP1 BPTF BRAF BRAT1 BRCA2 BRD1 BRD2 BRD4 BRD8 BSG BTN1A1 BUB1B BUD13 C6orf132 C9orf40 C9orf78 CAD CAMSAP1 CAMSAP3 CANX CAP2 CAPG CARHSP1 CARMIL1 CASP2 CAST CBARP CBL CBX1 CBX3 CC2D1A CCDC137 CCDC170 CCDC51 CCDC6 CCDC86 CCNK CCNL1 CCNL2 CCT8 CD2BP2 CD44 CDC42BPB CDC42BPG CDC5L CDCA5 CDK11B CDK12 CDK13 CDK16 CDK3 CDK7 CDK9 CDS2 CEBPZ CENPA CENPC CENPF CENPT CEP170 CEP170B CEP290 CGN CHAF1B CHAMP1 CHD1 CHD4 CIAPIN1 CIC CIT CLASP1 CLASP2 CLASRP CLIP1 CLNS1A CLTA CNOT1 CNOT3 COASY COIL COL17A1 COPA COPB2 COPG2 CPSF1 CROCC CSNK2B CSPP1 CST7 CSTF3 CTDSPL2 CTNNA1 CTNNB1 CTPS1 CTR9 CTSD CTTN CUL4B CUX1 CWC22 CWC25 CWF19L2 CYRIB DAXX DBN1 DBR1 DCAF5 DCAF8 DCLK1 DCP1A DDB2 DDX10 DDX17 DDX21 DDX23 DDX42 DDX46 DDX50 DDX51 DDX54 DEK DENND5B DENR DFFA DHX16 DHX29 DHX38 DIDO1 DIMT1 DKC1 DLG1 DNAH8 DNPH1 DNTT DNTTIP2 DOCK5 DOCK7 DOT1L DPYSL2 DRC3 DSG2 DSN1 DSP DUT DYNC1LI1 ECT2 EDC4 EEA1 EEF1B2 EEF1D EEF1G EEF2 EGFR EHBP1 EHBP1L1 EIF2A EIF2B4 EIF3CL EIF3D EIF3G EIF3M EIF4B EIF4ENIF1 EIF4G1 EIF4G2 EIF4G3 EIF5B EIF6 ELAVL1 ELL EMD EML3 EML4 ENAH EP400 EPB41L1 EPB41L2 EPHA2 EPPK1 EPRS1 EPS15 EPS15L1 EPS8 EPS8L2 ERBB2 ERBIN ESCO1 ESF1 ESYT1 ESYT2 ETV6 EVPL EXOSC6 EZH2 FAF1 FANCI FAS FAT1 FBL FCHO2 FDPS FLII FLNA FMN2 FNBP4 FOCAD FOSL1 FOXK2 FXR2 G3BP1 GAPVD1 GATAD2A GBF1 GCN1 GDI2 GEMIN5 GGA3 GIGYF2 GIT1 GLE1 GLUD2 GLYR1 GMIP GMPS GNAQ GNL1 GOLGA4 GPATCH8 GPHN GPN1 GPRIN1 GPS1 GSK3B GTF2F1 GTF2I H1-10 H1-2 H1-4 H2AX H2BC5 H3-4 HARS2 HAT1 HBS1L HCFC1 HDAC1 HDAC2 HDAC4 HDAC7 HDGF HERC2 HEXIM2 HGH1 HIF1A HIRIP3 HMCN2 HMGA1 HMGA2 HMGCS1 HMGN1 HMGN3 HMX3 HNRNPA1 HNRNPA2B1 HNRNPC HNRNPD HNRNPH1 HNRNPK HNRNPL HNRNPU HNRNPUL2 HP1BP3 HSDL1 HSF1 HSP90AA1 HSP90AB1 HSPA8 HSPH1 HTATSF1 HTT HUWE1 IARS1 ICE1 IDH3B IGF2R ILF3 IMPDH2 INCENP INF2 INPPL1 INTS13 INTS3 IQGAP1 IQSEC1 IRF2BP1 IRF2BP2 IRF2BPL IRS1 IRS2 ITGB4 ITPR3 IWS1 JAG2 JPH1 JUP KAT2B KAT6A KAT7 KDM1A KDM2B KDM3A KDM3B KHSRP KIAA0930 KIAA1671 KIF23 KIF2C KIF4A KIF5B KIFBP KLC1 KLF3 KMT2A KRI1 KYAT3 LAMB3 LAMTOR1 LARP4 LARP4B LARP7 LATS1 LBR LCOR LEO1 LIG1 LIG3 LIMA1 LIN54 LLGL2 LMNA LMO7 LRWD1 LSM14A LUC7L LUZP1 LYN LYSMD2 MACF1 MACROH2A1 MAD1L1 MADD MAP1A MAP1B MAP1S MAP2K2 MAP4 MAP4K4 MAP7 MAP7D2 MAPK1 MAPRE1 MARCKSL1 MARK2 MATR3 MCM2 MCM3AP MCM4 MCMBP MED1 MED12 MEF2C MEPCE MET METTL16 MICAL1 MICALL2 MINK1 MIP MIS18BP1 MISP MKI67 MLF2 MLLT6 MOB1A MPHOSPH8 MRPS14 MRPS5 MSH6 MSL1 MT-ATP6 MTA1 MTA2 MTCL1 MTDH MTO1 MTOR MTSS2 MTUS1 MTUS2 MUC16 MYBBP1A MYH9 MYO1C NAB2 NANS NAP1L4 NASP NCAPD3 NCBP1 NCBP3 NDUFA6 NDUFAF4 NDUFV2 NEB NELFA NELFB NEMF NF1 NFATC2IP NFIC NFKB1 NFRKB NGDN NHERF1 NHSL1 NHSL3 NIPBL NKTR NMT1 NOC2L NOL9 NOM1 NONO NOP56 NOP58 NPAS1 NPAS2 NPC1 NPDC1 NPM1 NSFL1C NSRP1 NSUN2 NSUN5 NUCB1 NUCKS1 NUCLEOLIN NUP107 NUP153 NUP188 NUP205 NUP88 NUSAP1 OCIAD1 OFD1 OGFR ORC1 ORC2 OSBP OSBPL11 OXR1 PABIR1 PABIR2 PABPC1L PAFAH1B1 PAICS PAK1 PAK2 PARD3B PARP1 PARVA PATJ PAXX PBDC1 PBRM1 PCBP1 PCM1 PCYT1A PDAP1 PDCD4 PDHA1 PDLIM2 PDS5B PDZD8 PFKFB2 PFKP PGK1 PGM2 PGRMC1 PGRMC2 PHACTR4 PHC3 PHF10 PHF14 PHF20 PHIP PIK3C2A PIK3C2G PKM PKN2 PKP2 PKP3 PKP4 PLEC PLEKHG3 PLOD3 PML PMM2 PNISR POLE POLR1F POLR2A PPAN PPFIBP2 PPHLN1 PPIG PPIL4 PPP1CA PPP1CB PPP1R10 PPP1R12A PPP1R18 PPP1R7 PPP2R5D PPP4R2 PPP4R3A PRKDC PRPF3 PRPF38A PRPF38B PRPF40A PRPF6 PRPSAP2 PRR12 PRRC2A PRRC2B PRRC2C PSIP1 PSMA3 PSMB2 PSMD1 PSMD2 PSME3 PTPN12 PTPN14 PURB PYGB QRICH2 QSOX2 RAB11FIP1 RABEP2 RAD18 RAD51AP2 RAI1 RALBP1 RALGAPA1 RALGAPB RALGPS2 RALY RANBP3 RB1 RBBP5 RBM10 RBM12B RBM14 RBM15 RBM15B RBM17 RBM23 RBM25 RBM26 RBM33 RBM39 RBM4 RBM5 RBMX RCC1 REPS1 RFC1 RFX1 RIF1 RIN1 RLIM RMDN3 RNF20 RPL12 RPL13 RPL14 RPL18A RPL19 RPL23A RPL29 RPL32 RPLP0 RPLP2 RPRD1B RPRD2 RPS27A RPS6KA1 RPS6KA4 RPS8 RPS9 RRBP1 RREB1 RRM2 RRP12 RRP1B RSF1 RSRC2 RTKN RYR1 S100A11 SACK1H SAFB SAMD1 SAP130 SART1 SCAF1 SCAF11 SCML2 SCRIB SEC16A SEC23B SEC24A SEC31A SEC62 SENP3 SET SETX SF1 SF3A1 SF3B1 SF3B2 SFSWAP SH3BP1 SH3PXD2A SIN3A SIPA1L1 SIRT1 SIRT6 SKP1 SLC1A5 SLC20A1 SLC38A1 SLC3A2 SLC4A1AP SLIRP SMAD3 SMAP1 SMARCA2 SMARCA4 SMARCA5 SMARCC1 SMARCC2 SMG6 SND1 SNIP1 SNRNP200 SNRNP70 SNTB1 SNTB2 SNW1 SNX1 SON SORBS3 SP100 SPAG9 SPECC1L SPTAN1 SPTBN1 SREK1 SRFBP1 SRGAP1 SRPK1 SRRM1 SRRM2 SRRT SRSF10 SRSF11 SRSF2 SRSF3 SRSF4 SRSF6 SRSF7 SRSF8 SRSF9 SSB SSRP1 STAM STAT1 STAU2 STIM1 STIP1 STMN1 STOML2 STUB1 SUCLG1 SUPT5H SURF6 SVIL SYNE1 TACC2 TAF15 TAF9 TARS1 TASOR TASOR2 TBC1D10B TBC1D4 TBL3 TCEA1 TCOF1 TFG TGOLN2 THOC2 THOC5 THRAP3 TIMMDC1 TJAP1 TJP1 TJP2 TNK1 TNPO2 TNPO3 TNRC18 TNS3 TOMM34 TOP1 TOP2A TOP2B TOR1AIP1 TP53BP1 TP53BP2 TPD52 TPR TRA2A TRA2B TRAFD1 TRIM24 TRIM56 TRIOBP TRIP11 TRIP12 TSC2 TTC19 TXNDC2 U2AF2 UBA1 UBA2 UBR1 UBR5 UBTF UFD1 UFL1 UHRF1 USO1 USP39 USP47 USP7 UTP14A UTP3 VASP VCL VDAC2 VIRMA WAPL WBP11 WDHD1 WDR62 WDR75 WDR77 WIZ WNK1 WRAP53 WRN WRNIP1 XPC XPO1 XRCC1 XRCC6 XRN2 YAP1 YBX1 YJU2 ZC3H13 ZC3H14 ZC3H15 ZC3H18 ZC3H4 ZC3HC1 ZCCHC8 ZFC3H1 ZFHX3 ZFP91 ZFYVE19 ZHX2 ZNF106 ZNF185 ZNF217 ZNF280C ZNF318 ZNF326 ZNF638 ZNF768 ZRANB2 ZYX ZZZ3
